Paper: PMC5218820
Gene lists read by software from the paper's tables and supplementary files (Rummagene). Names were converted to human gene symbols, whatever the organism studied; row order is not kept.

Column: NIHMS801589-supplement-2.xlsx-Sheet1-Unnamed_8
Genes (40): ASXL1, BCOR, CBFB, CBL, CHD4, CMYA5, CSMD3, DLC1, DNMT3A, DOCK2, DST, EZH2, FAM47A, GATA2, GNAS, GNB1, IDH1, IDH2, KCNU1, LRP1B, MAGI2, MUC16, PHF6, PHIP, PKHD1, PRPF8, PTPN11, RAD21, RIMS1, RUNX1, SETBP1, SF3B1, SI, SMC1A, SRSF2, STAG2, TET2, TRA2B, U2AF1, U2AF2
